Paper: PMC9132231
Source: Rummagene, which extracts columns of genes from supplementary tables. Genes are given as human symbols even where the study used another organism, and not in the table's order.

Column: Table1.XLSX-Interactors_found_in_the_4_expe-Gene_Name
Caption: Click here for additional data file
Genes (21): PABPC1, G3BP2, G3BP1, EIF4B, PPIA, YBX1, EIF3G, SND1, PFN1, HNRNPA2B1, RBMS2, PURB, RBM47, PPP1CB, HDLBP, FUBP3, HNRNPA0, RPS3, RPS2, RTCB, DDX3X
